Source: Rummagene, which extracts columns of genes from supplementary tables. Genes are given as human symbols even where the study used another organism, and not in the table's order.

Genes (1643): AAAS AACS AARS1 AATF ABCC2 ABCC4 ABCF1 ABHD12 ABRACL ACAT1 ACAT2 ACD ACER3 ACLY ACOT7 ACTL6A ACTR1A ACTR6 ACYP1 ADAP1 ADH5 ADIPOR2 ADK ADSS1 AGA AGPAT5 AGPS AIG1 AIMP2 AK1 AK2 AKR1B1 AKR1C1 AKR1C2 ALDH16A1 ALDH18A1 ALDH7A1 ALG1 ALG5 ALG8 ALYREF ANAPC1 ANAPC10 ANAPC11 ANAPC15 ANAPC5 ANAPC7 ANLN ANP32A ANP32E ANXA7 AP1AR AP1B1 AP2B1 AP2M1 AP3M2 APEX2 APIP APMAP APOLD1 ARCN1 ARFGEF1 ARHGAP11A ARHGAP11B ARHGAP35 ARHGDIA ARHGEF39 ARID1A ARL4D ARMC1 ARMC8 ARPC1A ARPC5L ARPP19 ARRB2 ASCC3 ASF1A ASF1B ASPH ASPM ATAD2 ATAD3A ATAD5 ATE1 ATF7IP ATP11C ATP2B1 ATP5F1B ATP5ME ATP6V0E2 AUP1 AURKA AURKB AXL B3GALNT1 B3GAT3 BABAM1 BAMBI BARD1 BAX BCAP29 BCCIP BCL2L12 BCL7C BID BIRC5 BLM BLMH BLOC1S6 BOLA3 BORA BPNT2 BRCA1 BRCA2 BRD7 BRD8 BRIP1 BTG3 BUB1 BUB1B BUB3 BUD31 C11orf24 C1orf174 C1orf35 C21orf58 C22orf39 C4orf46 C9orf40 CAD CALCOCO2 CALM2 CALM3 CALR CAMKK2 CAMTA1 CANT1 CAPRIN1 CAPZB CARHSP1 CARMIL1 CARNMT1 CARS1 CASP2 CAVIN3 CBR3 CBX3 CBX5 CCAR1 CCDC137 CCDC141 CCDC15 CCDC150 CCDC167 CCDC18 CCDC25 CCDC34 CCDC47 CCDC6 CCDC74A CCDC82 CCDC88A CCL5 CCM2 CCNA2 CCNB1 CCNB2 CCNE1 CCNE2 CCNF CD163L1 CD320 CDC20 CDC23 CDC25B CDC25C CDC27 CDC37 CDC45 CDC5L CDC6 CDC7 CDCA2 CDCA3 CDCA4 CDCA5 CDCA7L CDCA8 CDK1 CDK17 CDK2 CDK2AP1 CDK2AP2 CDK5RAP2 CDKN2C CDKN2D CDKN3 CDT1 CEBPZOS CENPA CENPC CENPE CENPF CENPH CENPK CENPL CENPM CENPN CENPO CENPQ CENPU CENPW CEP152 CEP192 CEP20 CEP295 CEP43 CEP44 CEP55 CEP70 CEP78 CEP89 CEP97 CES1 CETN3 CFAP20 CHAC2 CHAF1A CHAF1B CHAMP1 CHCHD1 CHCHD3 CHCHD7 CHD1L CHD4 CHEK1 CHEK2 CHERP CHID1 CHMP1A CHRNA5 CHST11 CHTF18 CHTF8 CHURC1 CIAO1 CIAO2A CIAPIN1 CIP2A CIT CKAP2 CKAP2L CKAP5 CKLF CLMB CLN6 CLSPN CMAS CMC1 CMC2 CNIH4 CNOT9 CNP CNTLN COA1 COASY COG4 COIL COL1A2 COMMD4 COMMD8 COMTD1 COPB1 COPS9 COQ2 CORO1A COX11 COX15 COX17 COX19 CPAP CPSF2 CPSF3 CPSF4 CPSF6 CPT1A CREB3L4 CREM CRKL CS CSE1L CSNK2A1 CSNK2A2 CSTF2 CSTF3 CTBP2 CTCF CTNNBIP1 CTPS1 CTSC CTSL CTSV CUL1 CUTC CWC15 CWF19L2 CYB561 CYB561A3 CYB5B CYB5R3 CYBC1 CZIB DARS1 DARS2 DAZAP1 DBF4 DBF4B DCAF15 DCAF7 DCK DCP2 DCPH1 DCTD DCTN2 DCUN1D1 DCXR DDB2 DDC DDIAS DDX10 DDX18 DDX21 DDX23 DDX27 DDX39A DDX41 DDX42 DDX46 DDX54 DDX55 DEF8 DEGS1 DEK DENR DEPDC1 DEPDC1B DERA DERL1 DESI1 DFFA DGAT2 DGCR8 DHFR DHRS7B DHX8 DHX9 DIAPH3 DIMT1 DIS3 DKC1 DLAT DLD DLGAP5 DLST DNA2 DNAAF5 DNAJA3 DNAJB12 DNAJC15 DNAJC2 DNAJC7 DNAJC9 DNMT1 DONSON DPAGT1 DPM2 DPY19L1 DRAP1 DRGX DROSHA DSCC1 DSN1 DTD1 DTL DTX2 DTYMK DUT DYNC2I2 DYNLT1 E2F1 E2F3 E2F4 E2F7 E2F8 EBP EBPL ECHDC1 ECI1 ECT2 EEA1 EED EFCAB11 EFTUD2 EI24 EIF1AX EIF2AK1 EIF2AK4 EIF2S2 EIF3A EIF4E EIF4E2 EIF5A EIF5AL1 EIF5B ELAVL1 ELOVL5 ELOVL6 ELP6 EMC1 EMC10 EMC3 EMC8 EMC9 EMD EMG1 EML4 EMP2 ENDOD1 ENO1 ENOPH1 ENOSF1 ENPP1 ENTR1 EP400 EPB41L2 EPHB2 EPRS1 EPSTI1 ERAL1 ERC2 ERCC4 ERGIC2 ERI2 ERLIN1 ERMP1 ERP29 ESCO2 ESF1 ESPL1 ESRP1 ETF1 EXO1 EXOSC8 EXOSC9 EXT2 EZH2 F8A1 FA2H FAABTP FAAP20 FABP5 FADS1 FAF2 FAM111A FAM111B FAM161A FAM168B FAM24B FAM81A FANCB FANCD2 FANCG FANCI FANCL FAS FASN FASTKD4 FBL FBXO22 FBXO5 FBXW2 FCF1 FDFT1 FDPS FEN1 FGFR4 FIBP FIGNL1 FIP1L1 FIRRM FIS1 FKBP10 FKBP1A FKBP2 FKBP4 FLNB FLOT2 FLVCR1 FMC1-LUC7L2 FN3KRP FOXM1 FOXRED1 FSAF1 FTSJ3 FUNDC1 FUT4 FUT8 FZD6 G2E3 G6PD GALNT12 GALNT13 GALNT14 GAS2L3 GAS6 GCSH GEMIN6 GEN1 GET1 GET3 GFER GGCT GGCX GINS1 GINS2 GINS4 GIT1 GLA GLB1 GLB1L2 GLO1 GLRX3 GNAS GNB2 GNG4 GNG5 GNL2 GNL3 GNPDA1 GNPNAT1 GOT1 GOT2 GPAA1 GPALPP1 GPATCH11 GPN3 GPR180 GPS1 GPSM2 GPX8 GRK6 GRPEL2 GSDMD GSTCD GSTO1 GTF2A1 GTF2F2 GTF2H3 GTF3C2 GTF3C3 GTF3C6 GTSE1 GUSB GZMM H1-3 H1-4 H2AC20 H2AX H2AZ1 H2AZ2 H2BC11 H4C3 HACD1 HACD3 HACD4 HACL2 HADH HARS1 HAS3 HAUS1 HAUS2 HAUS4 HAUS5 HAUS6 HAUS8 HCCS HCFC1 HDAC1 HDDC2 HDGF HDGFL3 HEATR1 HELLS HERC2 HEXB HIRIP3 HJURP HLTF HMBS HMG20B HMGA1 HMGB1 HMGB2 HMGB3 HMGN3 HMGN5 HMMR HMOX2 HNF4A HNRNPA1L2 HNRNPD HNRNPF HNRNPUL1 HOOK1 HPRT1 HPS3 HRAS HSP90B1 HSPA13 HSPA14 HSPA4 HTATSF1 HYI HYLS1 IARS1 IARS2 ICMT IDH3B IDH3G IDI1 IFI27L1 IFRD2 IKBIP IL17RB ILF3 ILK IMMT IMPDH1 INCENP ING2 INIP INO80C INTS11 INTS7 IPO5 IPO8 IPO9 IQANK1 IQGAP3 IRAK1 IRF2BPL ITFG2 ITGAE ITGB3BP ITPA IWS1 JADE2 JMJD8 JPT1 KANK2 KARS1 KAT6A KBTBD2 KCTD3 KCTD9 KDELR1 KDELR2 KIAA1143 KIAA1549L KIF11 KIF14 KIF15 KIF18A KIF18B KIF20A KIF20B KIF21A KIF22 KIF23 KIF2C KIF4A KIFC1 KLHL23 KLHL42 KLK10 KMT5A KNL1 KNOP1 KNSTRN KNTC1 KPNA2 KPNA3 KRI1 KRR1 KRT18 KRT6A KRT71 KRT82 LACTB2 LAGE3 LAMB1 LAP3 LARP4 LARP7 LARS1 LAS1L LAT LBR LCK LDHA LEPROTL1 LETM1 LIG1 LIN9 LLPH LMAN1 LMBR1 LMNB1 LMNB2 LNPK LONRF2 LPCAT1 LRR1 LRRC26 LRRC45 LRRC59 LRRCC1 LSM11 LSM14A LSM3 LSM4 LSM5 LSM6 LTB4R LTV1 LYPLA1 LYRM2 M6PR MACROH2A1 MAD2L1 MAGOH MAGOHB MANF MANSC1 MAP1LC3B2 MAP2K1 MAP3K20 MAPK11 MAPKAPK5 MARVELD1 MASTL MAZ MBD3 MBD4 MBTPS2 MCCC2 MCFD2 MCM10 MCM2 MCM3 MCM4 MCM5 MCM6 MCM7 MCM8 MCMBP MCRS1 MCUR1 MDC1 MDFIC MED21 MED7 MELK MESD METAP1 METAP2 METRN METTL23 MGME1 MICU1 MIEN1 MIS18A MIS18BP1 MKI67 MLF2 MLST8 MMAB MMADHC MMD MMS22L MNAT1 MND1 MNS1 MOB1A MOCS2 MPHOSPH6 MPHOSPH9 MRE11 MRM2 MRPL12 MRPL14 MRPL16 MRPL17 MRPL20 MRPL21 MRPL28 MRPL33 MRPL35 MRPL39 MRPL4 MRPL42 MRPL43 MRPL48 MRPL51 MRPL58 MRPS10 MRPS11 MRPS15 MRPS16 MRPS18A MRPS22 MRPS25 MRPS27 MRPS31 MRPS35 MRPS5 MRPS6 MRPS9 MSH2 MSH6 MTAP MTFP1 MTFR1 MTFR2 MTHFD1 MTHFD1L MTHFD2 MTIF2 MTMR6 MTPN MVK MXD3 MYBL2 MYCBP MYL6B MYO19 MYO1D MZT1 N4BP2 NAA10 NAA15 NAA38 NAA50 NABP2 NACC2 NAE1 NAGA NANS NAPEPLD NAPG NARS1 NASP NAT10 NAV2 NBN NCAPD2 NCAPD3 NCAPG NCAPG2 NCAPH NCAPH2 NCBP1 NCBP2 NCLN NDC1 NDC80 NDUFAF4 NDUFAF8 NDUFB1 NDUFS3 NDUFS8 NDUFV1 NEDD1 NEDD8 NEIL3 NEK1 NEK2 NELFB NEMP1 NEMP2 NEURL1B NFE2L3 NHLRC2 NHSL1 NIF3L1 NIN NIPA2 NIT2 NKG7 NMB NME1 NME2 NMI NMT1 NMU NMUR2 NNT NOL10 NOL11 NOLC1 NOM1 NOMO1 NONO NOP14 NOP16 NOP56 NOP9 NOPCHAP1 NPSR1 NR2C2AP NR2F2 NRDC NRM NSA2 NSD1 NSD2 NSMCE2 NSMCE4A NSRP1 NSUN2 NT5DC2 NTAQ1 NUBP2 NUCKS1 NUDCD1 NUDT1 NUDT15 NUDT21 NUF2 NUP107 NUP153 NUP155 NUP188 NUP205 NUP35 NUP37 NUP43 NUP50 NUP62CL NUP85 NUP88 NUP93 NUSAP1 OBI1 OCIAD1 ODF2 OGFOD3 OIP5 OPA1 OR2H2 ORAI1 ORC2 ORC6 ORMDL2 OSBPL8 OTUD6B OXCT1 P3H4 P4HB PA2G4 PABIR2 PABPC4 PAFAH1B3 PAICS PAK1 PAK2 PANK2 PAQR4 PARP11 PARP2 PARPBP PAXX PBDC1 PBK PBX3 PCBD2 PCBP1 PCBP2 PCDH11X PCID2 PCK2 PCLAF PCNA PCNT PDAP1 PDCD10 PDCD11 PDCD5 PDHA1 PDIA3 PDS5B PDZD11 PDZD8 PEDS1 PELP1 PFDN1 PFDN4 PFN1 PGAM1 PGAM5 PGAP6 PGD PGM2 PGP PGRMC1 PHACTR4 PHB1 PHB2 PHF19 PHF6 PHTF2 PI4K2B PIBF1 PIDD1 PIF1 PIGK PIGS PIGU PIGX PIH1D1 PIMREG PIN1 PIN4 PIR PITPNC1 PKM PKMYT1 PKP2 PKP4 PLEK2 PLEKHA1 PLGRKT PLK1 PLK4 PLXND1 PNP PNPO PNPT1 POC1A POC1B POC5 POGLUT3 POLA1 POLA2 POLD1 POLD2 POLD3 POLDIP2 POLE POLE2 POLE4 POLQ POLR1G POLR2C POLR2D POLR2G POLR2H POLR2J POLR3H POMP PON2 POP1 POP4 POP5 POU2F1 PPAT PPIB PPIF PPIH PPIL1 PPM1G PPP1CA PPP1CC PPP1R35 PPP1R8 PPP2R3C PPP4C PPP5C PPT1 PRADC1 PRAP1 PRC1 PREB PRELID2 PRIM1 PRIM2 PRKAG1 PRKDC PRMT1 PRMT5 PROSER1 PRP4K PRPF19 PRPF31 PRPF6 PRPS2 PRPSAP1 PRR11 PRR4 PRTFDC1 PSIP1 PSMA1 PSMA4 PSMA6 PSMB11 PSMB3 PSMC3 PSMC3IP PSMC4 PSMC6 PSMD1 PSMD10 PSMD13 PSMD14 PSMD3 PSMD6 PSMD7 PSMD9 PSME3 PSME3IP1 PSMG2 PSMG3 PSMG4 PSPC1 PSPH PSRC1 PTDSS1 PTK2 PTMA PTMS PTPMT1 PTPN1 PTPN11 PTRH2 PTS PTTG1 PUM3 PUS1 PUS7 PUS7L PUSL1 PWP1 PXMP2 PYCR3 QNG1 QTGAL R3HDM1 RAB10 RAB35 RAB5IF RAB8A RABL6 RACGAP1 RAD1 RAD18 RAD21 RAD50 RAD51 RAD51AP1 RAD51C RAD54B RAD54L RAE1 RALB RALBP1 RALY RAN RANBP1 RANGAP1 RAP1GDS1 RARS1 RASSF3 RBBP4 RBBP7 RBBP8 RBCK1 RBIS RBM10 RBM14 RBM28 RBM42 RBMX RBMX2 RBP1 RCC1 RCC2 RCCD1 RCN2 RDH11 RECQL RECQL4 REEP4 RER1 REXO2 RFC2 RFC3 RFC4 RFC5 RFWD3 RGS14 RHNO1 RHOG RIBC2 RIF1 RLIG1 RMDN1 RMI1 RMI2 RNASEH2A RNASEH2C RNF138 RNF157 RNF168 RNF181 RNF26 RNF34 RNPEP ROCK2 RPA1 RPA3 RPAP3 RPE RPGRIP1L RPL26L1 RPL39L RPN2 RPP25 RPP30 RRM1 RRM2 RRP15 RRP7A RSRC1 RTF1 RTKN2 RTN3 RUMY1 RUMY3 RUMY4 RUSC1 RUVBL1 RUVBL2 RWDD4 RYK S100A10 S100A2 S100PBP SAAL1 SAC3D1 SACK1D SAE1 SAP30BP SAPCD2 SAR1A SAR1B SARNP SARS1 SART3 SASS6 SCAF11 SCD SCLT1 SDCCAG8 SEC11A SEC63 SEH1L SELENOT SENP1 SEPHS1 SF3A3 SF3B2 SFR1 SFSWAP SFT2D1 SFT2D2 SFXN1 SFXN4 SFXN5 SGCB SGO1 SGO2 SH2D4A SH3KBP1 SHCBP1 SHLD2 SHMT1 SHMT2 SHOC2 SHTN1 SIGIRR SIGMAR1 SINHCAF SKA1 SKA2 SKA3 SKIC3 SKP2 SLC16A1 SLC1A4 SLC1A5 SLC22A31 SLC25A1 SLC25A13 SLC25A24 SLC25A3 SLC25A40 SLC25A51 SLC2A11 SLC2A4RG SLC30A6 SLC31A1 SLC35B1 SLC35B2 SLC35D1 SLC35F2 SLC35F6 SLC35G2 SLC39A11 SLC43A3 SLC66A2 SLC71A2 SLC7A5 SLCO1B3 SLF1 SLFN13 SMARCA1 SMARCA2 SMARCD1 SMARCD2 SMARCE1 SMC1A SMC2 SMC4 SMC6 SMG9 SMIM13 SMIM15 SMIM7 SMPD4 SMS SMTN SMUG1 SNF8 SNORC SNRNP27 SNRPA SNRPB SNRPD1 SNRPD3 SNRPG SNUPN SNX5 SNX8 SOCS4 SORT1 SPA17 SPAG1 SPAG5 SPATA33 SPATS2 SPC24 SPC25 SPCS3 SPDL1 SPTLC2 SRA1 SREK1IP1 SRFBP1 SRGN SRM SRPK1 SRPRA SRPRB SRRM1 SRRT SRSF1 SS18L2 SSBP1 SSRP1 STAG1 STAMBP STARD3NL STARD7 STIL STIP1 STK31 STMN1 STRBP STRIP2 STT3A STX2 SUB1 SUCLA2 SUDS3 SUMO2 SURF4 SUV39H1 SUZ12 SVIP SYAP1 SYPL1 SYTL1 TACC3 TAF11 TAF15 TAF2 TAF6 TALDO1 TARBP2 TARS1 TASOR2 TBC1D31 TBCA TBCD TCAF1 TCERG1 TCF19 TCHP TCOF1 TCP11 TCTN2 TCTN3 TDG TEAD4 TECR TEDC1 TEDC2 TENT4A TEX30 TFAM TFDP1 TGFBI THAP5 THEM6 THOC1 THOC3 THOC6 THOC7 THOP1 THUMPD2 TIAL1 TIMCC TIMELESS TIMM17B TIMM23 TIMM50 TIMM8A TIPE1 TIPRL TK1 TKT TLCD1 TLNRD1 TM4SF18 TMA16 TMED2 TMED5 TMEM106C TMEM107 TMEM109 TMEM126B TMEM14B TMEM167A TMEM18 TMEM185B TMEM209 TMEM237 TMEM242 TMEM254 TMEM97 TMPO TMT1B TMTC3 TMX1 TNC TOMM34 TOMM40 TOMM5 TOMM70 TONSL TOP1 TOP2A TOPBP1 TOR1A TOR2A TP53I13 TPI1 TPP2 TPRKB TPST1 TPST2 TPX2 TRAF2 TRAF7 TRAP1 TRAPPC11 TRERF1 TRIM37 TRIM47 TRIM59 TRIP13 TRMT2A TRMU TROAP TSEN54 TSFM TSLIG1 TSLIG3B TSN TSPAN33 TSR2 TTC1 TTF1 TTF2 TTK TUBA1B TUBA1C TUBB1 TUBGCP3 TWF1 TXN TXNDC12 TXNL4A TYMS U2SURP UBA2 UBAC1 UBAC2 UBE2A UBE2C UBE2I UBE2N UBE2S UBE2T UBL4A UBN1 UBR7 UBTF UBXN2B UBXN4 UCHL3 UCK2 UFM1 UGGT2 UGT8 UNC45A UNG UPF1 UPF2 UPF3A UPF3B UPK2 UPP1 UQCC3 UQCC5 UQCRC1 UQCRFS1 USP10 USP11 USP13 USP14 USP28 USP39 USP47 USP48 UTP18 UTP3 UTP6 UXS1 VANGL1 VAPB VARS1 VARS2 VAV2 VBP1 VCF2 VCP VDAC1 VIRMA VKORC1L1 VMA21 VPS26A VPS29 VRK1 WARS1 WASHC3 WBP4 WDHD1 WDR13 WDR33 WDR4 WDR5 WDR54 WDR62 WDR70 WDR76 WDR77 WDR90 XPNPEP1 XPO5 XPO6 XPOT XRCC2 XRCC4 XRN2 XTBD1 YARS1 YDJC YEATS4 YIF1B YWHAB YWHAH ZBED8L ZC3H13 ZC3H7A ZC3H8 ZCCHC17 ZCCHC9 ZCRB1 ZDHHC12 ZDHHC16 ZDHHC6 ZFP91 ZGRF1 ZMYND19 ZNF22 ZNF367 ZNF511 ZNF680 ZNRD2 ZW10 ZWILCH ZWINT
Column: Table_1.xlsx-Cluster_3-Genes
Caption: MEG + metastatic cancer cell cluster, we input the significant differentially expressed genes ( **Supplemental Table 1**)  Click here for additional data file

Paper: PMC8155708 (part 3 of 3)
